Gene lists read by software from the paper's tables and supplementary files (Rummagene). Names were converted to human gene symbols, whatever the organism studied; row order is not kept.

Genes (84): ADAMTS17 ADGRL1 AKIRIN2 APOE ARRDC5 BEAN1 BOC BOD1L2 CAND2 CCN4 CDH13 CENPQ CHP1 CHRNA7 CHSY1 CYYR1 DAGLB DEPDC5 DGKG DLG2 DLGAP1 DNAH5 ENTPD1 FER1L6 FGF14 FRMD6 GLUL IMMP2L IST1 ITPKC KCNH2 KCNU1 KLHL1 L3MBTL1 LARP4B LHFPL6 LRP2 LRRC4C MAGI1 MCM8 MCPH1 MTHFD1L MUC13 MUC19 NFATC1 NNMT NSMCE2 NTN1 NXN OR1A1 PDE1A PGCKA1 PLEKHA7 POLR2A POMT2 PRDM15 PRKD1 PTER RBFOX1 RBFOX3 RERG RGS6 RYR3 SAMD4A SELENOM SERPINB11 SLC30A8 SMTN SULF1 TAFA2 TAFA5 TBXAS1 TDRP TGM6 THSD7A TIAM1 TMEM132D TTF2 URI1 VAV3 YEATS4 ZBTB4 ZBTB7C ZCCHC2
Column: Table_1.XLSX-results-Unnamed_14
Caption: We developed a computational algorithm to cluster AD patients (see **Supplementary Figure 1**)  Click here for additional data file

Genes (48): ADAMTS14 ADCY9 ANKS1B APOC1 APTX ARID4A ATP8B4 BACH1 BRINP1 CDH13 CDK1 CLMN CMBL DCC DNAJA1 EFCAB6 EML1 HUNK KALRN KCND2 KCNMA1 KRT40 KRTAP1-1 LIG1 LOXHD1 LRP1B MAP3K7CL METTL24 OSTF1 PLA2G4C PNPLA5 PPFIBP1 PPM1H PTPRT RAD51B RNASE4 RYR2 SIPA1L1 SMU1 SULT4A1 SYTL3 TENM3 TIAM2 TNFRSF13B TULP4 WWOX YBX3 ZNF827
Column: fgene-11-571609.nxml--Gene
Caption: only limited overlaps for identified AD risk SNPs between ROSMAP and HBTRC dataset (see **Table 4**)  The association results for ROSMAP dataADAMTS14ADCY9ANGPT2,MCPH1ANKS1BAPOC1APTXARID4AARLNC1ATP8B4BACH1BRINP1CDH13CDK1CLMNCMBLDCCDNAJA1EFCAB6EML1HUNKKALRNKCND2KCNMA1KRT40KRTAP1-1LIG1LOXHD1LRP1BMAP3K7CLMETTL24OSTF1OTX2-AS1PLA2G4CPNPLA5PPFIBP1PPM1HPTPRTRAD51BRNASE4RYR2SIPA1L1SMU1SULT4A1SYTL3TENM3TIAM2TNFRSF13BTULP4WWOXYBX3ZNF827

Genes (18): ABCA7 ACE APOE BIN1 CASS4 CD2AP CR1 ECHDC3 EPHA1 FERMT2 HLA-DRB1 INPP5D MEF2C MS4A2 PICALM PTK2B SLC24A4 TREM2
Column: fgene-11-571609.nxml--Association_of_all_AD_patients

Paper: PMC7714954
